Paper: PMC7050304
Source: Rummagene, which extracts columns of genes from supplementary tables. Genes are given as human symbols even where the study used another organism, and not in the table's order.

Column: bmjdrc-2019-000834.nxml--Gene
Caption: drinking status, physical activity, and eGFR (β ranged from 0.03 µmol/L to 0.17 µmol/L) (**table 3**)  Association of individual SNPs and the genetic risk score with serum uric acid levels and diabetes risk (n=7134)P valuePDZK1TRIM46SLC17A1SERBP1P3NRXN2SLC2A9ABCG2LRP2STC1HNF4GSLC22A12IGF1RBCAS3
Genes (12): ABCG2, BCAS3, HNF4G, IGF1R, LRP2, NRXN2, PDZK1, SLC17A1, SLC22A12, SLC2A9, STC1, TRIM46
